Paper: PMC7171408
Source: Rummagene, which extracts columns of genes from supplementary tables. Genes are given as human symbols even where the study used another organism, and not in the table's order.

Column: JCMM-24-3822-s001.docx-0-Gene
Caption: was also analysed using http://www.ncbi.nlm.nih.gov/geo/query/acc.cgi?acc=GSE6764 dataset, which includes 75 specimens. As shown in Table **S1**  Click here for additional data file
Genes (12): UGCG, SNX11, LYRM7, NR4A3, MTMR4, ANGEL2, ZCRB1, LUM, NAV2, ADGRE2, ENG, S1PR1
